Paper: PMC6704154 (part 1 of 2)
Source: Rummagene, which extracts columns of genes from supplementary tables. Genes are given as human symbols even where the study used another organism, and not in the table's order.

Column: 41467_2019_11783_MOESM5_ESM.xlsx-Sheet1-Supplementary_Data_2_List_of_2230_differentially_expressed_genes_between_TBM_cases_and_IGRA-negative_healthy_controls_in_whole_blood
Caption: We identified **2**  Supplementary Data 2
Genes (1680): AVIL AK5 CCNA1 AMIGO1 DGKH ASAP2 FCGR2A STRIP2 CALHM6 STARD4 MERTK CLEC7A FAM177B KRT5 SLC22A1 ASB9 VSIG2 CD274 HPCA RNF212 NUDT11 GDF15 MAPK14 PER1 MPP2 TRAFD1 CTSA RTKN2 NPTXR CENPK CCDC169 TSHZ3 NEDD4L PLEKHA5 BCAT1 COL7A1 THBD NPL IL34 RGS2 GIPR DYNLT2B RDM1 FCGR1A SPARC TLN2 NR4A1 ACE CNR1 SH3GLB1 TXK DNAJC3 TMT1B UGT2B11 MSL1 CCDC13 HK3 RILPL2 SHOC1 MAB21L3 CALML4 PRSS1 TGFA NRGN CSAD GPA33 GPR17 DTHD1 GAB2 NADK MYO7A ALOX5AP KCNS2 RAB19 CASP5 ABCA1 PMEL APOL1 ITGA7 RASSF6 PTEN YPEL4 MEFV ATF3 NAT8 IGFBP6 CFAP43 GCNT4 MMP2 BFSP1 CACNA1A C5 KCNB1 MID2 CBS KCND1 PCDHGA4 GPR20 DENND5A CD247 DTX3 AZIN2 IGFBP3 SLC29A1 SECTM1 ZNF853 LSMEM1 RNF217 CFAP97D1 MPZ EPB41L5 NR5A2 ARMC12 EBF4 RCAN3 CTSW ZNF540 DNAH2 IGF2BP2 COLGALT2 FNIP1 RNASE1 PREX1 RAB11FIP1 ALPK3 TPPP3 ADAM12 SHISA4 ACSS3 NMNAT2 CRB3 IFT56 DLX6 PISD TLR5 TMEM121B JADE3 CYP1B1 ASB2 COL1A1 SLC35D3 PFKFB2 NR3C2 H3-4 F2RL1 SLC15A4 FLT4 MNDA IQGAP1 OR5K2 DSG3 FBLN7 SPATA6 LIPH HAPLN3 ZBTB34 ZAP70 ARHGAP6 ADAMTSL5 MAGEE1 ZNF512B KLHL3 CRISPLD2 TLR3 DUSP3 SEZ6L CLEC12A NFIL3 HLA-G MMRN1 PKD1L3 RNASE4 ADAMTSL4 AP1M2 MAFB MYCBPAP RRAGD PACSIN2 SLC4A4 SEPTIN8 RGCC CD8A CMBL RSPH14 ITM2B SHROOM4 IGSF6 S1PR5 ACSM3 PDLIM4 KIF5A PARP14 FRAT1 CPA3 TLR1 ST3GAL4 LPAR3 IFITM2 MPL CPNE4 RGS9BP FCAR HORMAD1 SMAP2 RAB31 VSIR HRH2 UNC13B ZNRF3 TIGIT CEP295NL HIF3A BATF2 GPR160 WNT10B SLCO4A1 EDAR TECPR2 TAGLN2 ANTXR2 TRIM9 SLC16A10 RAB36 EPCIP KIF3A RAB3D S100A8 NHLH1 LTB4R FASLG SIRPD FAM124B TC2N ATP6V0E2 ANXA3 KIF13A ENTPD1 GPR84 NRCAM GYG1 PPARG CPNE7 SIAH2 HPSE VSIG1 SIGLEC15 CARD16 CMTM8 HJV SLC1A3 NAMPT PLCH1 HMGB2 KCNH3 THEMIS2 DYRK2 SPOCK2 LRRK2 CACNA1E PARP9 LOC102723475 SEMA3B SALL2 DGKK ICAM5 TP53INP1 CBLIF PRUNE2 CCR5 CCR3 IL23R GJB3 CDC42EP3 SMARCD3 FKBP15 NTSR1 IHO1 PVRIG IL2RB PRKACB ELOVL7 ITPK1 RAPGEF5 SLC6A6 PI16 IL18RAP NUMB ARL4C PTX4 DEPTOR PCSK9 TBC1D19 C3orf62 MYOCOS ANKS1A RAB13 ITGB3 GPR87 GPR27 PLVAP SCN9A TBC1D14 USP32 EPCAM IGSF9B CLEC12B ADAM9 STOX1 SMOX PTGS1 SAMD9L LILRB3 CNTN4 SRPK1 BOK SFRP1 PCSK6 TNFAIP3 SLC22A16 SPIDR ALS2CL MYL9 CCDC73 RHOBTB1 TMEM88 SQOR SEC14L1 TUFT1 WARS1 KLF5 AGFG2 NRN1 SERPING1 KCNK17 GNS WSCD2 PATJ LRRN2 SLC7A11 DHX34 DEGS2 SH2D4A PTX3 TRIM21 SPATC1 SH3PXD2B UBASH3A LIN7A GBP5 DYSF DHRS9 IL13RA1 KRT73 C14orf132 LPL SLA CATIP ABCB1 CD27 COL9A2 GBP4 HDAC4 TMEM140 DNAH17 GIPC1 PCED1B MAK TRPM3 GAREM2 CFAP45 LTK RIPOR2 C3orf18 JPH3 TLE2 EPHA2 SPEF2 MCTP1 ABCD2 QSOX1 KIAA0825 CETP HCN2 APOL2 IGF1R TFPI PITPNC1 KCNT1 SLC9D1 CASR CC2D2B LOXHD1 HLX CA12 SLC1A7 NEURL1 DMXL2 LSR CALHM5 GASK1B MS4A2 HSPA2 ABCC11 PYGL EDA2R LONRF3 GUCY2C GP6 KCNE1 CAMKK1 RASGRP4 PADI4 SIPA1L2 ASPRV1 NLRP6 LYN RP2 CCDC78 GREP1 CFAP68 NELL2 PLBD1 FOLR3 ZNF467 MLLT3 ACSL1 ZNF281 KRT23 RTN3 COL25A1 PSD3 PRKAR2B JHY SLC30A3 ARHGAP24 SLC5A9 FOS GPR15 TMPRSS6 FAR2 CAMKK2 IL1R2 DNAAF1 PTH2R SLC22A4 STS USH2A SLC2A3 DBH ACOXL KCNG1 CYP7B1 SULT2B1 CD2 HSD17B13 FPR1 TSPAN9 PTGDR2 GK MSRB1 CPXM2 TCF7 MTUS1 DEPDC7 RGS12 CIMIP5 ADAM21 MXI1 ARG1 SNX27 MATN1 ELOVL4 CRACD SCIN SDK1 ZNF438 YES1 C12orf57 INSC INSR CMTM1 NMI TLR2 MXD1 ACKR3 TNS4 NIBAN1 SLC4A3 ESAM BTBD19 CEACAM4 MINDY4B ANKRD22 EGLN1 SPNS3 LTBP3 SLC31A2 PYGM TET2 PRSS33 ADTRP RASSF2 TRIM25 ENO2 SNORC TPSAB1 ZBTB42 SOFU1 DRC10 GBP6 SPEG LILRB5 CCDC150 TGFBR3 MACIR MSRB2 PLAAT5 GABRR2 BEST1 GZMK TNFAIP6 GPRC5B PLAU BEND7 ADGRE2 SLC24A5 REG4 RHPN1 GPR82 LAT FAM153A TTC16 DMKN PEAR1 MTX1 SOAT2 ADGB KLRF1 ETNK2 MARCKS UPP1 RELL1 PCYT1B LIMK2 ITK AADACL2 PTPRG ABLIM1 RTN4R ZNF385B ETV7 NANOG ALOX15 BEAN1 SYDE2 MYBPC3 GATA2 GJA4 CREB5 SLC8A1 A3GALT2 EEIG1 ASRGL1 FAT1 COL26A1 USB1 PGS1 RHBDF2 RAB3C FHIP2A PTPN13 REPS2 PNMA3 SLC49A3 MYO6 FZD8 PLEKHB1 PAQR8 AKAP12 PIK3R6 PPP1R17 CFAP92 CCDC71L KAZN CIRSR SSH2 RAB20 INHBA STAT4 PTGDR PEG3 FN1 CYREN HAS1 ACRBP S1PR2 SLCO5A1 SHANK1 CLC SLPI SCN1B CACNG6 SPI1 ALPL POTEE KCNH7 CCDC136 CAVIN2 FLVCR2 HRH4 TIFAB CDR2 MCEMP1 SIRPG ITGA6 ALOX5 MGAM2 LCK ZBTB16 ORM2 CDHR1 FGR CASP4 A2M TG TMIGD2 ITGAX SAMSN1 GFAP ETS2 SDC1 AQP1 PDE9A COLQ EGFL8 OLAH CAPN13 PRRG4 IL18R1 MMP28 LGALS4 GREM1 XPNPEP2 SOS2 B4GALT5 NAP1L2 EMX1 TXNIP KIAA1671 IQGAP2 SELP HABP4 FES TPST1 TIFA MYO7B GAD1 RFX2 CD3D PKHD1L1 LILRA4 PELI1 MAOA CAPNS2 STOM USP17L7 STPG4 SLC16A5 NFKBIA CD163 TBX1 REEP6 SACK1G ZNF704 CAMK2N1 APOA2 CD4 TXLNB CDC50B NOG ABHD5 PLEKHG5 FURIN PPFIA3 COL6A1 FAS CXCL3 GPR150 CAMK1 KLHL25 COL27A1 PRKCQ PGLYRP1 CCNI2 EDA KRT72 CORIN CLEC5A GRB10 BAZ1A EFNA1 KLRG1 UCHL1 QPCT PPP4R1 TNFRSF21 TIMM10 ROBO3 MATK CLEC4D FEZ1 GK3 KBTBD7 TLR4 FSBP KLRC4 TRAT1 GAS7 PGD CYP2S1 BEX2 NCF1 PPBP FBXL5 CCPG1 ZNF662 AGAP1 AGTRAP PFKFB3 PLXDC2 TMCC3 TRIB1 DDIT4 MMP8 RNF175 CR1 LHFPL2 OSM CUX2 TNFRSF25 LLGL2 NECAB1 IL21R ZNF516 CYP26C1 SPACDR TREX2 CFAP77 GCM1 SGIP1 DAAM2 CDS1 CNRIP1 FBXL13 PF4 SCRG1 FCGBP SDC3 RAB44 SBNO2 FAM169A TGM2 MTARC1 FFAR3 DOCK4 SLFN12L TDRD6 CPQ NFASC ARPIN AXL ALAS2 CD101 TUBB2A SIGLEC8 IRF2BPL SBK1 INHBB ITGAM TAFA2 NKG7 CACNG8 VPS9D1 PANX2 ITGB5 IL7R GLUL OR13A1 OLFM1 IRAG1 NR2E1 IL17RA NUPR1 KDM4E PDLIM7 SLC12A6 ADM IL5RA RNF157 EFCAB11 DUSP1 DHRS3 ADAMTS1 ALOX15B ERLIN1 UBE2C RAPGEF3 LRRTM2 GAS2L1 MMP23B DSC2 DOCK3 TM4SF19 HLF CD244 C4A GNG10 IKZF2 PLXNA2 KL PMP22 SLC7A8 H3-5 ZMYND15 ICOS CDON C5AR1 MRC2 CCRL2 PRSS23 LGALSL PLXNC1 GIMAP5 SAP30 NCF4 ECE1 AIM2 FZD5 PDE3A STK3 MYBL1 DNAJC25-GNG10 ANO2 ANKRD34B LMNB1 CSPG4 CYGB FHIP1A ODAD4 PHEX AQP9 MGLL PADI2 MAFG SHKBP1 LYVE1 CEBPD SLC22A15 EDARADD TESPA1 GALNT12 C1QA LIME1 TMED8 KCNJ15 ICAM1 CFAP58 RNF149 C3AR1 TMEM204 PLA2G7 NIPAL1 BCL6 NAP1L3 TSPAN16 LMTK1 GGT7 PCSK1 IFITM3 CFLAR MSR1 STARD13 P4HA2 KLF12 SLC16A3 UPK3B ZNF483 CD7 SERPINB1 LCN8 LGR6 S100B IL1B PDGFB GZMM ABCC3 ECHDC3 XCL2 TDRP LRRC36 FAM171A1 LGALS9B PDCD1LG2 GJB7 KRTAP5-2 CORO2B PXYLP1 PRCD PLIN5 STAT3 PRSS35 APOBR MYADM TUT7 PLSCR4 VSIG8 LRFN2 GALNTL6 CXCR1 APOBEC3A VMP1 TRIM22 TSEN54 IL6R CXCR2 CRTAM NETO1 ABHD12B IL32 VNN2 TMEM252 CNTNAP3B LAYN GLT1D1 ATP8A2 LRP10 NDFIP2 C6orf132 NMUR1 MAPK10 FBN2 RNF130 RALB PRR16 FOXC1 SAMD10 FAM110C ASAH1 CEP170B LRRC25 SLC5A5 MAN1C1 DLG3 RGS18 EPN2 HOOK1 CMTM5 DLL1 TAS2R40 PRX RNF13 LRATD2 CXCL16 GLP2R MYLIP TIMP2 SYCP2L FGF13 PHF21A ADRA2A ZNF30 TRAF1 EFHD1 ZSWIM5 TNNT3 FHIT LRRN3 KCNT2 PDGFRB CYSTM1 SIGIRR HOXB2 ALDH1A2 WNT7A SLC25A37 SPATA1 SLC9A4 MAF PPL MSRB3 CYSLTR2 RAP1GAP GADD45A CD207 PLEKHG4 DOCK5 IDO1 KCNA5 BMX SIGLEC14 NCF2 LTBR AGO4 LY96 RNF24 KATNBL1 PCBP4 INPP4B KLF14 EFCAB12 VSIG4 DRAM1 IGF2R UBE2D1 ITM2A SYT5 HSPA6 BSND RAB32 ACSL4 WWC3 RBM20 ATP10A CHRNA3 STX1B P2RY2 MAML3 LY9 OTUD7B REM2 FLT3LG ALPK1 PLIN3 TMC4 ZYX OLFML2B RGMA PRSS2 UBE2L6 RASGRF2 P3H3 C1QTNF7 SCARA5 F11R SEMA6B IRAK3 TBC1D4 FREM2 MCL1 RYR2 CLEC4F KIF1B CD5 VASP TREML1 MBOAT2 LAMC1 FTH1 RNF125 GOLGA7B PLIN4 ANKRD9 CD28 SAMD15 IL1RAP BCL11B CCDC188 FIGNL2 TLE1 LPCAT2 SESTD1 RAB11FIP5 KIF27 SCN2A SPTSSB FAP SIPA1L1 WDR87 IL27 ZFYVE28 LRG1 GLDN GADD45G CD3E CDKN1C BICDL2 TLR8 FOXP3 SARDH IL1R1 CFAP54 FRAT2 PARVB EPHX2 ASPH SYTL4 PTPN4 GRM2 CKAP4 CACNA1I KLHDC8A MINAR1 TGFB1I1 ENHO LOC102724560 STX11 CD59 PBX1 ASCL5 H1-6 CHGA SORL1 PACSIN1 CHPT1 MYO10 ST6GALNAC3 PDZD4 TSC22D3 CREG1 ST6GALNAC2 GRIP2 CLEC4E RALGAPA2 IFFO2 SMIM10L2A MITF RMI2 FHIP1B STYK1 LIPM ROPN1L THBS1 VCAN STEAP4 SLC12A3 ST6GALNAC1 NLGN2 CAMK4 NFIB NFAM1 ADGRE5 KCNE5 CTTN ID3 PAQR6 ENPP2 CSF2RB APBB2 SPTLC2 DNAH14 CCNJL EFCAB8 NEDD9 DSC1 CD55 CLVS1 PCP4L1 FRMD3 CDH1 TCEA3 FCER1G DPEP1 CD53 HAVCR1 PRSS21 RAB42 SAMD3 NME8 SERPINA1 TFEB CC2D2A SH3TC2 C2 NOL3 DPP4 ABCA13 PDE2A PDZD7 TNN RLN2 SH2D1A SORT1 CIB2 DRC8 KITLG TMEM238 CD8B2 LTBP1 ALDH2 CTXND1 EPSTI1 KCNJ2 C19orf84 ACVR1C PLXDC1 CD200R1 ABTB1 EVI2B DDX60L PLPP3 LRRC26 ZDHHC19 SHC3 SLC40A1 TREM1 SGSM1 CCER2 MAN1A1 CCR7 ADAMTS10 BCL9L C1RL CACNA2D3 LRRN1 CSF2RA ITGA2B ASAP1 PGCKA1 PORCN LIM2 OR10G2 PCNX1 OTUD7A ARHGEF40 MAN2A2 SLC11A1 TRIM6 NMT2 CD63 CDHR3 KIAA0319 STAB1 MAL LMTK2 RNF144B PROS1 SBF2 IL12RB2 PHC2 CTBS APOL6 SYCE1L NOXRED1 AP5B1 PZP LILRA6 FCER1A GALNT14 PGM5 DGAT2 MAPK8IP1 NCAM1 SDC4 SCARF1 PRKCD NCBP2L FMO1 OR52K2 DBNDD1 PTCH1 IL4I1 FGFR2 UBXN2B PAPPA2 FGD4 OSCAR CX3CR1 ITPRIP SLC26A8 TXNRD3 FAAH2 IFNGR2 CLEC18A OLFM4 M1AP CPEB4 TMEM40 NCALD TCN2 HIC1 NRBF2 SEPTIN4 ARHGAP29 MKNK1 GBP1 CEBPB ATP11A NSUN7 DENND3 ZNF608 ST20-MTHFS GBP2 DOK3 AKR1C3 LIPN XIRP2 SPTB CELSR2 FGF12 AGBL3 HDC MYLK3 SMTNL1 ZNF683 JAK2 PYHIN1 ADAM17 ITIH4 CD40LG KLRK1 BASP1 MMP25 GPER1 C9orf152 ZNF365 GCA SLC9A8 OLFML3 SIRPB2 MMP9 KLHL8 RGS16 ADGRA3 CASTOR1 PHF24 KLHDC8B WDFY3 TMEM119 C1QB CD8B TALDO1 LMOD1 ZMAT4 OR52W1 SMIM3 SAT1 MCTP2 ABCB11 MPZL1 SH2D1B CLEC1B HEPACAM2 C11orf42 SKA3 SRGAP1 ATP1A3 SEMA4C PLOD2 CPM CDC42BPA MOCS1 SH3BGRL2 GPR174 JDP2 APOL4 RORA MS4A4A ZBTB46 HECW2 ADCY10 PXT1 MINDY1 ACHE APBB1 HEG1 PIP4P2 PLXNB3 S100A11 ST8SIA1 RFPL2 DICER1 SH2D2A FKBP5 CXCR3 PTPRJ STMN3 FSTL1 SLC35F3 CLU VEPH1 SVIL DMRTC2 E2F1 SPATA20 SMPD3 KCNK10 KCNMA1 LRRC70 UACA EGF ADAMTS17 KREMEN1 DNAH7 SYTL2 ZNF396 TJP3 GPR141 MPIG6B BICDL1 SLC25A44 PRKCH MDM2 CSF3R FNDC3B G0S2 SPINK2 RGS13 TAP1 SEC14L5 MED12L TRPM2 XPO6 SOCS3 CSGALNACT2 CIMAP1B ATP1B2 PDGFD SIRPA ADAMTS2 THRB MYO5B RIMBP3 AKIRIN2 VWF NAIP LRRC4 SLC36A3 ACOX1 FBLN5 CASP1 MANSC1 CA4 TPM2 TSHZ2 ADGRB2 SMCHD1 WEE1 MYO1B WFDC1 NBEAL2 KLLN SV2C EXPH5 ITGA9 CYP4F22 OLFM2 ARHGAP26 RASGRP1 IRF1 NOD2 RASGEF1A LILRA5 CD6 PLCG1 GNLY CLEC4C COL6A2 PAM CXCL2 LILRB2 TTC39B PELI2 C1QC CTDSPL CNTNAP3 NSG1 CMTM6 ASAH2 OXNAD1 CNGA4 TMEM92 GSTO2 ITPKC JAG1 CD96 TKTL1 STX3 SCN5A CLRN1 CTSF SEMA4A LMTK3 B3GNT5 HYKK GEM ARK2N CCDC17 APH1B NECTIN2 NQO2 BACH1 LYNX1 HCAR2 FLT3 KLRC1 CD160 SLC36A1 ENOSF1 PLAUR ABLIM3 SPTA1 IRS2 PIK3AP1 PLEKHF1 ASXL3 CACNA2D2 HOPX TBXAS1 SORBS3 MTF1 P2RY14 ADGRG3 ME3 ARMH4 KIF5C SDCBP FBXO6 SEC61A2 FCGR3B PSTPIP2 ERGIC1 MBOAT7 CEACAM1 FMNL3 KLHL13 OLIG2 EZHIP GP9 FAM47E-STBD1 CEP19 TMEM236 CDH24 INKA2 LACTB OBSCN FAT4 THEM4 PHTF1 TMIGD3 OR52B2 MGAM S100A9 SRGN LAMA2 NFXL1 PEAK3 AFF1 MAOB HPCAL4 FOXO3 SKAP1 BNIPL CA2 PFKFB4 TSPAN2 PROK2 SELL IFIT3 ADCY4 NECAB2 HFE F13A1 MEGF9 ANKRD23 PLA2G4A KLRB1 HYCC2 ATP6V1B2 PCNX2 RFX4 CD177 THEMIS C10orf105 SIGLEC9 SGMS2 SLC1A2 CD163L1 FLOT2 TDRD9 HAL CARD6 XK TMEM132D VNN1 ABCC9 CFAP157 CLEC1A GRAMD1B B3GAT1 LTA4H ZNF219 LCN2 MYBPC1 TLR6 CEACAM6 OPRL1 SHOX2 PTTG2 IFNGR1 SNX10 CIMAP2 SLC4A10 C2CD4D GATA3 SUSD4 ST8SIA5 PRKG1 MICAL2 COL5A3 KLHL2 IGF2BP3 CPD DISC1 GGACT CSNK1A1L TUNAR LEF1 KIF21A FPR2 MTMR3 SFRP4 ACVR2B DOK6 CD3G S100A12 ERFE CDKN2B ADCY3 CREG2 DAPP1 KLRC2 CLMN PPIAL4E ADGRG5 ASGR2 CGREF1 DNTT XCL1 ZDHHC18 RNF207 NUDT16 NETO2 ENPP5 ALOX12 SIGLEC11 RNF208 ETV5 JAKMIP2 CHST15 SOCS1 OPLAH SIRPB1 LAP3 PRSS8 TRABD2A H3-3A TREML4 GP1BB RBM47 SULT1B1 CDC6 PPP1R3B NLRC4 HAUS4 GPAT3 EOMES SCART1 EVL LRFN3 SLC8A3 RNASE6 CD300LD GLS2 TAS2R39 ENPP3 RCVRN PF4V1 GPRASP1 SPRY2 E2F3

Column: 41467_2019_11783_MOESM5_ESM.xlsx-Sheet1-Unnamed_1
Caption: We identified **2**  Supplementary Data 2
Genes (1681): CDKN2B SLC16A10 HCAR2 BACH1 SLCO5A1 HORMAD1 CD3G LIME1 CDHR3 SULT2B1 APOBR LILRA5 PYHIN1 MYO10 PPIAL4E LYN CD8A ID3 DOCK3 SEMA4A GPRC5B STX11 CACNA1I GPR82 C14orf132 ASAP1 CALHM6 NIPAL1 USP32 BCL9L LCK MOCS1 SLC30A3 CMTM8 VWF BCAT1 LTA4H RFPL2 CBS LIPM LILRA4 DNAH17 CR1 S1PR5 AKR1C3 C3orf18 CD8B NUDT16 SLC4A10 KLRC2 SIRPD FGD4 TMEM121B KRTAP5-2 SIGLEC9 CAPNS2 RNF207 INHBB NOXRED1 CA12 CIRSR SQOR SARDH SECTM1 PEAK3 SOCS1 STARD13 FHIP1A NECAB2 APOL6 AGFG2 ALOX12 MRC2 VEPH1 GJA4 PCNX2 RGS12 CDC50B TUT7 HSD17B13 VSIG1 DHRS9 PTPN13 IFITM2 SAMD15 IRF1 PXYLP1 IHO1 ARK2N RASSF2 ADGRG3 SIRPA MMP8 H3-3A TUBB2A ASAH1 ADAM17 KITLG ZNF540 SH2D1B SPTLC2 ZBTB42 ZSWIM5 C6orf132 FSTL1 OLFML2B LRRN1 VSIG2 USP17L7 GBP6 IFNGR2 SPRY2 CD160 CASTOR1 GABRR2 TAP1 MTUS1 CSGALNACT2 CSF3R UBE2D1 KCNH7 GBP5 CLEC1B MSRB2 LSMEM1 PLAUR APH1B SLC36A3 NLGN2 FOS CFAP92 KCNT1 CCDC136 MCTP2 NUMB KCNJ2 IL34 TLR6 FLT3 ZDHHC19 CD3E ADAMTSL4 TRAFD1 ACSM3 NKG7 GYG1 FGF12 TRIM22 BCL6 TRPM2 CNR1 DRAM1 SNORC TIGIT CCDC78 SPATA20 ADGRE2 A2M SERPING1 ENO2 ECE1 CDON PACSIN2 KRT23 P2RY2 CHRNA3 KLF12 SMAP2 KCNT2 SORL1 CXCL16 XCL1 CCNJL CACNA1A LILRB3 TBC1D14 FKBP15 CDC6 KDM4E ADGRE5 DSG3 SLC22A4 CD247 EBF4 CFAP68 NUDT11 CD101 SIGIRR CORIN TNS4 KRT72 MYO1B LRRN2 RAPGEF3 DLL1 PHF24 DBH ATP1B2 GGACT GPER1 NETO1 C12orf57 GPR160 FOLR3 CXCL3 ABCA1 CKAP4 CLEC7A IL6R CD300LD FAM177B HMGB2 LGALS4 GPR141 ETS2 GNLY DUSP3 NMT2 BTBD19 SKA3 XK LMTK3 MAML3 SLC25A44 BMX ATF3 NUPR1 NFAM1 MBOAT7 DNAAF1 FTH1 ME3 PLCH1 TLR1 ST6GALNAC1 ZNF281 MMP23B ENPP5 MS4A2 CCER2 ACVR2B DNAH7 SLC24A5 CRB3 ARMH4 UBE2L6 KREMEN1 IKZF2 CFAP54 CORO2B PEAR1 RAB11FIP1 NEURL1 NCBP2L NCF1 HJV GBP1 ARG1 ANTXR2 ITPRIP COLQ GJB3 CAMK2N1 ALPK3 MINDY4B RNF157 RHBDF2 KIF5C PDE9A TGFB1I1 CRTAM PADI4 ADCY10 ITGAX SLC9D1 SYDE2 MNDA MANSC1 ALOX15 CEACAM1 CCDC188 SIRPB1 SRGN PAPPA2 FES ROPN1L LCN8 P3H3 REPS2 RNF217 PPARG IGSF9B MED12L BCL11B CAVIN2 NAT8 CD6 SERPINB1 NBL1 ZNRF3 TRIM6 SVIL A3GALT2 IL4I1 TMEM119 COLGALT2 PRSS23 SH3TC2 ITM2A TBC1D19 AFF1 FAP C5 SEZ6L BICDL1 SACK1G KLRC4-KLRK1 TALDO1 CCR7 MAN2A2 ATP6V0E2 ANKRD34B LRP10 COL25A1 WEE1 NCALD F2RL1 CLEC1A NMI VCAN IL1RAP MSRB1 TECPR2 INKA2 CLEC4F PRKCD CDKN1C EMX1 RASGRP1 RGCC TNNT3 TMPRSS6 UPK3B PI16 PTTG2 NDFIP2 OSCAR PLEKHB1 IL7R GRM2 SH2D2A DOK6 GRAMD1B PTCH1 UBASH3A HOPX WFDC1 SIAH2 LRRC25 KLHL8 YPEL4 MGAM2 KLHL13 LGALS9B TSHZ2 TP53INP1 FLOT2 ARHGAP26 VASP RIPOR2 RBM47 ASGR2 MEGF9 ADAM9 KLRB1 IL12RB2 SBF2 USH2A IRAK3 MCL1 RYR2 GALNTL6 PER1 KIF27 SDCBP MAL PDZD7 LRRC4 RELL1 GRB10 OR13A1 CFAP45 ATP11A PRKAR2B ADAM12 ADGB IRF2BPL GBP2 PLIN4 TMED8 JADE3 PACSIN1 PLEKHA5 ICOS H1-6 CLVS1 GAS2L1 ARPIN PDE3A PLIN5 MAN1A1 LIPH FCGR2A RASGRP4 STARD4 TNN USB1 NIBAN1 ASAH2 CD40LG LTBP3 KLHDC8B ABTB1 GLP2R CD244 RAB32 CD96 H3-5 RIMBP3 AGO4 CXCR1 IL13RA1 CASP5 CMTM1 B3GAT1 KCNMA1 FAT4 MAFB GALNT12 AQP9 CCR3 SH3PXD2B FIGNL2 ACSS3 IL21R SPTA1 GATA3 VSIG4 ENPP3 CTDSPL APOL4 CDC42BPA MMP28 LTBR TRAT1 CD207 ITGB3 RGS16 TCEA3 CEACAM4 MYO5B GAS7 DPP4 SLCO4A1 CD59 GJB7 AGAP1 RSPH14 DICER1 SEC14L1 CNTNAP3B SDC1 KLHL2 TMEM132D LONRF3 GPA33 TAS2R40 KCNE1 APBB1 TPPP3 ZNF512B STAT3 PMEL MYL9 ADAMTS10 MPZ PKD1L3 SLC7A8 PRKACB PRX SLC8A1 HAPLN3 RHOBTB1 GUCY2C SLC16A5 LACTB RCVRN FOXO3 SUSD4 CDS1 RBM20 PGM5 HCN2 PRRG4 TMEM238 OLAH TSPAN9 KL MPP2 CAMK4 RAB3D CFAP157 SCN9A SBK1 ABCD2 SHISA4 CEBPB HOXB2 THBD TKTL1 MYLIP VNN2 SPEF2 CASP1 FCGBP S100A12 ST6GALNAC3 SLC4A4 TFEB ACRBP HLX SULT1B1 TXNRD3 FMNL3 CDC42EP3 EPHX2 KCNB1 GCM1 HYCC2 PAM ANKRD23 CDR2 TPST1 CA4 IL23R SEMA4C MYADM MYBL1 RMI2 MAOA ARHGAP29 SLC1A3 LRRC26 GK REG4 GP9 ABLIM3 ST8SIA1 C11orf42 TREML4 NCAM1 ZNF219 PYGM PHC2 NFXL1 CALML4 SPARC HLA-G C5AR1 CYREN EGFL8 SMPD3 ACE B3GNT5 PDGFRB PPL APOA2 STOX1 GNG10 DGKK PVRIG TXNIP IGF2BP2 OLIG2 FBLN5 EZHIP TAS2R39 TLR5 OR52W1 CUX2 SBNO2 MYO7A CEBPD IQGAP2 C1QTNF7 ALPL CA2 GPR20 SDC3 NAP1L3 BFSP1 ABCC3 PISD VSIR PITPNC1 SLC12A6 CSF2RB DTHD1 SCO2 KLRF1 FFAR3 DOCK5 NRBF2 TDRP PAQR8 IDO1 DSC2 TLR3 EPCAM SYCE1L SLA IL1B CCDC17 MYCBPAP PLIN3 CIMAP2 HECW2 NPTXR SCN2A TMC4 WNT7A SEMA3B ITM2B KCNS2 CD200R1 KLHDC8A KCNK10 FZD5 PTGDR2 NR3C2 AVIL HIC1 TLR8 LGALSL MCTP1 PRSS1 FPR1 PANX2 GDF15 STK3 TRIM21 LRFN2 FBXO6 PLXNC1 MICAL2 RP2 ERLIN1 ZNF662 IFITM3 LTBP1 CD274 DHX34 LSR RGMA MS4A4A PCDHGA4 THRB SORBS3 SAMD3 EPN2 MAPK14 C3orf62 LAYN PFKFB3 IL32 INSC EDA2R SNX10 LOC102723475 LRATD2 KCNG1 PDLIM7 EPSTI1 ITGA6 HRH4 SYT5 IL5RA DGKH FRMD3 KRT73 OR10G2 WSCD2 NECAB1 BASP1 YES1 PLAAT5 SLC8A3 FHIP2A ACVR1C UBXN2B MMP2 KIAA0319 CXCR3 GPR84 RASGRF2 FGR SPI1 SH2D4A IL18R1 TMEM88 AGTRAP SLC6A6 ABCC9 ETV5 KIF1B SGSM1 FAM124B ECHDC3 PFKFB4 SCARF1 SPOCK2 SYCP2L SLC49A3 NR2E1 MYO6 DPEP1 GASK1B SALL2 NFKBIA IGFBP3 IL27 CENPK SLC15A4 SIGLEC14 STX3 HABP4 ACSL4 SLC22A16 FMO1 CLEC4C TMIGD3 RALGAPA2 DYNLT2B SIRPB2 PNMA3 LTK PFKFB2 FCER1A NFASC PLEKHF1 ATP10A THEMIS2 GADD45G PATJ RNF149 SPNS3 MAOB LIPN NPL XPNPEP2 SEC61A2 CACNA2D3 BNIPL CFLAR LPAR3 TAFA2 JDP2 PKHD1L1 PDGFB ZYX PELI2 CELSR2 LRRC36 GCNT4 RILPL2 HRH2 FN1 SH3BGRL2 SGMS2 CTSA RAB36 BICDL2 PPP1R17 CCRL2 MSRB3 CIMAP1B MITF MXI1 SFRP1 ADAMTS2 HLF E2F3 KAZN SNX27 SELL JAG1 VNN1 EGLN1 SPINK2 EPB41L5 DNAJC3 TGFA ZNF467 LRRK2 SOCS3 MAF IFT56 SLC5A5 C1QB DRC8 THEM4 WWC3 LGR6 ST6GALNAC2 SLC1A7 FOXP3 LIMK2 KIAA0825 EOMES PTX3 MAN1C1 COL6A1 MAPK10 GK3 RASSF6 TUNAR SLC22A1 RCAN3 FAS SAMD9L TTC16 UNC13B REM2 FAM171A1 ASXL3 TIFAB CHGA PPBP KCNA5 SYTL2 FOXC1 CETP ANKRD22 CLU MDM2 EGF HEG1 ITPK1 UACA S100A11 DLG3 CEACAM6 TUFT1 MATN1 TM4SF19 ZNF704 GATA2 LRFN3 RTN4R ARL4C CYP7B1 TCF7 TIMM10 GPR15 KCNK17 MERTK TRIM25 KIF21A CNRIP1 FREM2 ACSL1 NLRP6 SCRG1 HEPACAM2 PLEKHG4 EFCAB12 SELP ASRGL1 AP1M2 MMRN1 TNFRSF25 ITGB5 RAB42 MAK FHIT GADD45A SPIDR GLUL FGFR2 PHTF1 SHANK1 ADTRP KCND1 DYSF TREM1 STAB1 FLT3LG TPSAB1 OR52K2 KLHL25 CLMN LMNB1 SLC25A37 CFAP43 RDM1 RNASE6 STS CYP4F22 TMEM40 SIGLEC15 CLEC5A CCDC150 DAAM2 PGS1 CYGB CD8B2 CCDC71L HYKK MAFG UCHL1 TLE2 LMTK2 CYSLTR2 NCOR2 RNF175 RRAGD CD53 GAD1 DLX6 RORA UGT2B11 ADCY4 ADM DYRK2 RFX2 PCP4L1 ETV7 BATF2 COL5A3 KLRC4 ERGIC1 LOXHD1 ZBTB16 STPG4 OLFM4 ERFE KIF5A IL18RAP GIMAP5 CYP2S1 RAPGEF5 REEP6 KATNBL1 TMEM92 CCNI2 TRAF1 RAB20 AQP1 CDH24 RNASE4 ALOX5AP ICAM5 KCNE5 MKNK1 ABHD12B TLN2 SLC7A11 GAB2 STEAP4 DUSP1 TCN2 MID2 FAM47E-STBD1 ANKS1A NRN1 HDC DNAJC25-GNG10 SHROOM4 CPA3 ZNF483 FGF13 TJP3 CD28 RAB31 SPATA6 CD2 TRIB1 LRRTM2 SEC14L5 CNTNAP3 PARVB GEM PTEN KIF3A KLLN ASPH RTKN2 ZMYND15 EFHD1 TXLNB TNFAIP3 LY9 HPCA ZNF365 SHOC1 RAB44 INPP4B PF4V1 PELI1 TTC39B GPR17 ITGAM IFNGR1 ALPK1 CD163 PLBD1 RGS18 CLC COL6A2 ITPKC TIMP2 MARCKS ADGRG5 LMTK1 EPCIP GPR27 TSC22D3 AMIGO1 F13A1 CPEB4 FAM169A SLC1A2 EDA PGD MEFV CMTM5 SH3GLB1 FEZ1 NELL2 CLEC12B SLC35D3 ALDH1A2 RAB3C CLEC12A PADI2 MMP25 SIPA1L1 CTXND1 PCSK9 PSD3 CYP1B1 ASB9 TDRD6 DMKN DNTT ADRA2A HSPA6 SDK1 CIB2 LILRB2 TSPAN2 IL1R2 PRSS2 CCDC73 PDCD1LG2 CSPG4 CD27 PHEX ENHO RAB11FIP5 SOAT2 LMOD1 PCNX1 TMEM236 NAMPT PRSS33 NOG DOK3 ITK FAM153A ROBO3 PDLIM4 CTSW DSC1 LAT ODAD4 DMXL2 PLOD2 VMP1 CPQ GFAP FAR2 HAUS4 FPR2 RNF24 MINAR1 SORT1 SDC4 FNIP1 FCGR1A PARP9 RNF125 CD177 PLA2G7 GPAT3 PLSCR4 FCAR NETO2 KCNH3 CD5 ACOXL GAREM2 JAK2 ATP1A3 LRRC70 TET2 ASAP2 TC2N FBLN7 DOCK4 PARP14 FBXL5 NAP1L2 CACNA2D2 STAT4 PEG3 ASPRV1 XPO6 CTBS ENTPD1 ITGA9 FKBP5 ETNK2 SKAP1 SCART1 ZNF396 HPSE GIPR TRPM3 CCDC169 TLR2 GLS2 C2CD4D ACOX1 PLPP3 EFNA1 DNAH2 LYVE1 KLRG1 PTPRG PSTPIP2 EVI2B SAMD10 CFAP58 ANXA3 TAGLN2 ACHE HSPA2 PAQR6 CNTN4 MBOAT2 ENPP2 TNFRSF21 GZMM ANO2 LAMA2 THBS1 SLC22A15 OPRL1 GZMK SEMA6B TG CMTM6 IRS2 MTX1 CFAP77 LAMC1 E2F1 JPH3 TBX1 KLF5 ARMC12 SPEG ESAM CXCR2 FCGR3B DNAH14 HOOK1 CAMK1 SPTB KLRC1 PCYT1B CALHM5 DENND5A LRG1 PLVAP SLC12A3 GRIP2 RASGEF1A ZDHHC18 SMARCD3 SLC36A1 M1AP ASB2 SLC9A8 JAKMIP2 DDIT4 CC2D2B CPXM2 IGF2BP3 CFAP97D1 EEIG1 VPS9D1 C2 IRAG1 RALB CCPG1 ELOVL7 SLPI RNF13 CASR BEAN1 CX3CR1 XCL2 NRCAM SLC11A1 CARD16 GGT7 PLA2G4A IGFBP6 PIK3AP1 NCF4 CGREF1 VSIG8 RAP1GAP TLE1 ACKR3 RNF130 BEST1 SMOX CACNA1E SPACDR PPFIA3 MGLL NSG1 GREP1 TMEM252 FBN2 S100B SIPA1L2 ADCY3 F11R TSEN54 TMEM140 PLXDC2 ICAM1 AIM2 CHST15 ABCB11 AADACL2 RFX4 FBXL13 PIP4P2 SCARA5 PRSS8 UPP1 IGF1R NECTIN2 TNFAIP6 C1QA BAZ1A GLDN MINDY1 DAPP1 IQGAP1 C19orf84 IGF2R ANKRD9 PLXDC1 PTPN4 FAAH2 ITGA7 SHOX2 CD63 OBSCN IL2RB CPM FURIN NTSR1 TIFA RGS2 CPNE7 EDAR H3-4 SIGLEC11 ALAS2 CRACD KBTBD7 HAVCR1 S100A9 MATK AXL LPL AKAP12 PORCN RNASE1 PLCG1 OLFM2 PTPRJ CXCL2 GPR174 C3AR1 DMRTC2 ABCA13 ATP6V1B2 FLT4 HIF3A DTX3 G0S2 STRIP2 TDRD9 ZNF438 TBXAS1 PTGDR SAP30 MSL1 JHY NR4A1 SLC2A3 GSTO2 LHFPL2 PDZD4 GPR87 ALOX5 HFE SERPINA1 PREX1 CD3D PZP SV2C SOS2 DEGS2 GP1BB NAIP ZNF853 PRCD GPR150 ZBTB46 FHIP1B GLT1D1 PRUNE2 CYSTM1 MPZL1 STX1B HK3 AP5B1 PROK2 TLR4 ABLIM1 NOL3 P2RY14 PRSS35 CREG1 CTTN NLRC4 SRPK1 MPIG6B COL27A1 NFIL3 CSAD FCER1G GCA KIF13A PCSK1 CC2D2A SRGAP1 TGFBR3 SLC16A3 CAMKK2 DGAT2 SMIM10L2A BEND7 ST8SIA5 GP6 SHKBP1 SPATC1 CTSF TGM2 EDARADD SIGLEC5 CACNG8 COL9A2 CREB5 MYOCOS AGBL3 LRRN3 ADAMTS1 SSH2 SCN5A APOL1 GOLGA7B CAMKK1 MMP9 CRISPLD2 ITIH4 SMIM3 SOFU1 STOM SLC5A9 PPP4R1 PPP1R3B ZAP70 SGIP1 UBE2C SCN1B CASP4 SLC40A1 KLHL3 STMN3 PIK3R6 CEP19 AZIN2 ARHGEF40 OTUD7A IGSF6 CARD6 GNS CSNK1A1L ALS2CL ZFYVE28 PDGFD OLFM1 SPATA1 C9orf152 C1QC SCIN LCN2 MYO7B GALNT14 SLC31A2 LIN7A MAB21L3 MPL SH2D1A TFPI C4A HAS1 SAT1 SLC35F3 TMT1B PYGL CLEC4E HAL OTUD7B FLVCR2 PTX4 OPLAH NEDD4L NSUN7 KIAA1671 MTMR3 ZNF608 OR52B2 OLFML3 EXPH5 QSOX1 SOD2 ASCL5 CAPN13 CEP170B COL7A1 ALDH2 LAP3 PXT1 ENOSF1 NANOG PLAU FASLG TREX2 PGLYRP1 CIMIP5 PRKCH TRIM9 S1PR2 ARHGAP24 SMTNL1 MGAM ST20-MTHFS CCDC13 AK5 CLEC18A SLC26A8 FAT1 TMEM204 NME8 SMCHD1 ATP8A2 C10orf105 TBC1D4 PBX1 SYTL4 SFRP4 PHF21A MCEMP1 DRC10 KLF14 MACIR TRABD2A LYNX1 EFCAB11 FNDC3B RAB13 EFCAB8 RLN2 DENND3 CD55 ADAMTS17 WNT10B ZNF516 MTF1 ADGRA3 PRSS21 TPM2 LILRA6 CYP26C1 APOL2 ZNF385B PLEKHG5 PRR16 SLC4A3 GPRASP1 MAGEE1 CPNE4 CDH1 PCED1B MXD1 RTN3 FAM110C MAPK8IP1 DHRS3 TSHZ3 NR5A2 RGS13 PRKG1 RNF144B ARHGAP6 DEPDC7 KLRK1 PLXNB3 ORM2 LY96 ITGA2B CPD CD4 MYBPC3 S100A8 DBNDD1 IFFO2 ZNF683 RAB19 WDFY3 ABCC11 QPCT OXNAD1 IL17RA DEPTOR PCSK6 HPCAL4 BOK CLEC4D KRT5 IFIT3 CACNG6 NMUR1 NHLH1 NRGN ADGRB2 XIRP2 PRKCQ ADAMTSL5 NBEAL2 LLGL2 CEP295NL GBP4 ADAM21 FSBP LTB4R OSM CCNA1 FZD8 NEDD9 PDE2A SAMSN1 FRAT2 EVL RGS9BP CLRN1 PF4 INHBA WDR87 BEX2 PTH2R SESTD1 PGCKA1 TREML1 TXK APOBEC3A TMCC3 PROS1 NFIB BSND ALOX15B LPCAT2 SLC9A4 CREG2 P4HA2 NCF2 CATIP NQO2 ELOVL4 NMNAT2 SLFN12L MYBPC1 FRAT1 SLC29A1 SPTSSB ST3GAL4 B4GALT5 THEMIS IL1R1 PCBP4 C1RL LIM2 GIPC1 SIGLEC8 GREM1 DISC1 WARS1 PMP22 TMIGD2 HDAC4 RNF212 KCNJ15 SHC3 ABHD5 CDHR1 INSR CMBL COL26A1 RHPN1 TSPAN16 COL1A1 MYLK3 CNGA4 EPHA2 CSF2RA PLXNA2 RNF208 CCR5 NADK OR5K2 LILRB5 ZMAT4 PTGS1 DDX60L MLLT3 AKIRIN2 ZNF30 MSR1 ZBTB34 CHPT1 LEF1 STYK1 APBB2 TESPA1 NOD2 ABCB1 CD163L1 POTEE CD7 SIRPG
